Paper: PMC11240330
Source: Rummagene, which extracts columns of genes from supplementary tables. Genes are given as human symbols even where the study used another organism, and not in the table's order.

Column: cells-13-01134.nxml-Table_1-Gene_ID
Genes (5): SMOX, SRM, SMS, SAT1, PAOX
